Paper: PMC10909994
Source: Rummagene, which extracts columns of genes from supplementary tables. Genes are given as human symbols even where the study used another organism, and not in the table's order.

Column: fimmu-15-1298749.nxml-Table_1-Gene
Genes (30): BCL10, CARD9, CDH18, CFH, FCN2, FLG, HIF1A, HLA-A, HLA-C, HLA-DRB1, IFNG, IL10, IL12B, IL23R, IL27, LRRK2, LTA, MBL2, MRC1, NCKIPSD, NOD2, PRKN, RAB32, RIPK2, SLC29A3, TLR1, TLR2, TNF, TYK2, VDR
